Paper: PMC12092190
Gene lists read by software from the paper's tables and supplementary files (Rummagene). Names were converted to human gene symbols, whatever the organism studied; row order is not kept.

Column: v1.xml-Table_1-Gene_Name
Genes (5): TMEM140 C1orf115 ARTN CYREN DNAAF2
